Paper: PMC11565619
Source: Rummagene, which extracts columns of genes from supplementary tables. Genes are given as human symbols even where the study used another organism, and not in the table's order.

Column: Table4.pdf-0-Proteins
Genes (16): ALDOB, CAT, CBL, CROT, CS, FGFR1, HDAC4, HKDC1, HSD17B4, IGF2BP1, MARCKS, NTRK1, PDK1, PECR, PGM1, PGM3

Column: Table4.pdf-0-Proteins_1
Genes (16): BLNK, CAMKK2, CASP8, CDK6, EIF2AK2, EIF2AK3, EIF2AK4, FOS, HKDC1, HRAS, HSP90B1, IKBKE, IL23R, MLST8, NCF2, NFKB2

Column: Table4.pdf-1-NR1H3
Genes (14): PDK1, PFKFB3, PIK3AP1, PIK3CD, PLCG2, PPARA, PPARG, PRKCQ, RAB7A, RHOA, RPS6KB1, SYK, TBK1, TGFBR1

Column: Table1.pdf-0-Proteins
Genes (9): BTK, FOS, HRAS, MAP2K2, MAP3K7, NFKB1, PAK2, PIK3AP1, PIK3CD

Column: Table1.pdf-0-Proteins_1
Genes (9): CASP8, CSF1R, DUSP6, MAP2K3, MAP2K4, MAPK8, RAC1, TLR1, TLR5

Column: Table1.pdf-1-PLCG2
Genes (6): FGFR1, FLT4, PRKCQ, RAB5A, SHC3, ZAP70

Column: Table1.pdf-1-PPP2CA
Genes (6): MAP3K5, PFKL, RAF1, RASSF5, SIRT1, SREBF1

Column: Table2.pdf-0-Proteins
Genes (5): ETS1, NFIL3, NLRP3, TBK1, TOLLIP

Column: Table2.pdf-0-Proteins_1
Genes (16): BRAF, CASP3, CCNE1, CDK6, CRK, GRB2, GSK3B, HSP90AB1, IFNAR1, IKBKE, IL7R, MAP2K4, MET, PIK3AP1, PIK3CD, PLCG2

Column: Table3.pdf-0-Proteins
Genes (10): FYN, GRB2, JAK1, JAK2, MAPK14, PAK2, PLCG2, PPP2CA, PTK2, SYK

Column: Table3.pdf-0-Proteins_1
Genes (10): ACACA, ACACB, AKT1, AKT3, BRAF, EIF4EBP1, GRB2, GSK3B, HK1, HK2

Column: Table3.pdf-1-Unnamed_0
Genes (13): ACACB, ALOX5, CAMKK2, CAPN2, CASP8, CD44, CPT1A, EZR, JAM3, NFATC2, NOS2, TGFBR1, VCL

Column: Table3.pdf-1-Unnamed_2
Genes (13): HKDC1, INSR, MAPK8, MTOR, PIK3CD, PIK3CG, PKLR, PPARGC1A, PRKAA1, PRKAB1, PRKAB2, PRKACA, PTPN1

Column: Table3.pdf-2-Unnamed_3
Genes (7): PYGL, RAF1, RPS6KB1, RPTOR, SOCS3, SREBF1, TSC2
